Paper: PMC11721169
Source: Rummagene, which extracts columns of genes from supplementary tables. Genes are given as human symbols even where the study used another organism, and not in the table's order.

Column: jir-18-167.nxml-Table_2-Degree
Genes (20): ASPM, AURKB, BIRC5, BUB1, BUB1B, CCNB1, CDC20, CDCA8, CENPF, CEP55, DLGAP5, KIF11, KIF20A, KIF2C, MELK, MKI67, PBK, TOP2A, TPX2, TTK

Column: jir-18-167.nxml-Table_2-MCC
Genes (20): ASPM, AURKB, BIRC5, BUB1, BUB1B, CDC20, CDCA8, CENPF, CEP55, DLGAP5, KIF11, KIF20A, KIF2C, MELK, MKI67, NEK2, PBK, TOP2A, TPX2, TTK

Column: jir-18-167.nxml-Table_2-MNC
Genes (20): ASPM, AURKB, BIRC5, BUB1, BUB1B, CDC45, CDCA8, CENPF, CEP55, KIF11, KIF20A, KIF2C, MELK, MKI67, NEK2, NUF2, PBK, RRM2, TOP2A, TTK
